Paper: PMC9618886
Gene lists read by software from the paper's tables and supplementary files (Rummagene). Names were converted to human gene symbols, whatever the organism studied; row order is not kept.

Column: DataSheet_1.docx-0-Antibody
Caption: node sample from a list of potential matched controls throughout the same period (2014–2019, **Supplementary Method in detail**)  Click here for additional data file
Genes (8): CD2, CD4, CD5, CD8A, CR2, CXCL13, MME, TNFRSF8

Column: DataSheet_1.docx-1-Antibody
Caption: node sample from a list of potential matched controls throughout the same period (2014–2019, **Supplementary Method in detail**)  Click here for additional data file
Genes (10): CD19, CD2, CD38, CD4, CD5, CD7, CD8A, NCAM1, PTPRC, TNFRSF8

Column: DataSheet_1.docx-4-TAG
Caption: node sample from a list of potential matched controls throughout the same period (2014–2019, **Supplementary Method in detail**)  Click here for additional data file
Genes (74): ADCY2, APBB1IP, APCS, CARD9, CCL2, CD1A, CD1C, CD226, CD84, CORO1A, CR1L, CRH, CUL4A, CXCL12, DDT, DGKZ, DOCK11, DRD2, DRD3, DRD5, ENPP3, FADD, FGL1, FGL2, FOXP3, GAPT, GLI3, GPR55, GPX1, HLA-A, HLA-DMB, HLA-DOB, ICAM1, ICOS, IFNA5, IFNG, IGL, IHH, IL23R, IL4R, KITLG, KLRF2, LGALS9, LHCGR, MC2R, MC5R, MUL1, NBL1, NDFIP1, NLRC5, NME2, NPS, NR1D1, NR1H3, PAG1, PDCD1, PGLYRP1, PRKACB, PRKCZ, PTPN22, RLN3, RNF168, RNF26, RXFP2, SLA2, SLC22A13, SPN, SWAP70, TLR4, TMBIM6, TMEM176B, UBASH3A, ZFPM1, ZPBP2

Column: DataSheet_1.docx-4-BCL3
Caption: node sample from a list of potential matched controls throughout the same period (2014–2019, **Supplementary Method in detail**)  Click here for additional data file
Genes (71): ADA, ADCY1, ADCY7, ADCY8, ADRB1, ADRB3, AHR, ATP7A, B2M, BST2, C4BPA, CACTIN, CALCR, CD180, CD244, CD47, CD55, CST7, DUSP10, EMILIN1, GHRHR, GNB1, GPR32, GPR45, HFE, HLA-F, HMCES, HTR4, HTR7, IFNA17, IFNB1, IL21, INHBA, INPP5D, IRAK3, IRF4, ITGAL, KMT5C, LEF1, LFNG, LST1, MNDA, NR1H2, NSD2, P2RY11, PARP3, PELI1, PLCB1, PLCG1, POU2AF1, PRKACA, PRKACG, PTH1R, RLN2, RORA, SAMHD1, SCGB1A1, SEC14L1, SERPING1, SIRT1, TAAR1, TIPE2, TRAFD1, TRIM21, TSC22D3, TTLL12, UNG, USP18, VTCN1, YES1, ZNF675

Column: DataSheet_1.docx-4-EOMES
Caption: node sample from a list of potential matched controls throughout the same period (2014–2019, **Supplementary Method in detail**)  Click here for additional data file
Genes (67): ADCYAP1, ADORA1, AMBP, APOA1, ARRB2, AZGP1, BTK, C1QC, CASP3, CD247, CD274, CD300A, CD68, CD74, CLCF1, DLG1, EXO1, FBXW7, FCER1G, FCRLB, FOXF1, GGT5, GPR137B, GPS2, GRN, HAVCR2, HFE, HLA-DRB1, HOXA7, HRH2, IFNA8, IFT54, IL31RA, INHA, INS, ITCH, LAPTM5, NECTIN2, NMI, NPSR1, OAS3, PIBF1, PLCG2, PRNP, PTK2B, PTPN6, RC3H1, RHBDD3, RHBDF2, RIPK2, RNF8, SCT, SFTPD, SOCS5, ST3GAL1, TFRC, THY1, TMEM131L, TNFAIP3, TNFRSF21, TOB2, TRAF2, TSC1, TSPAN6, TYROBP, UNC13D, VIP

Column: DataSheet_1.docx-4-CYSLTR2
Caption: node sample from a list of potential matched controls throughout the same period (2014–2019, **Supplementary Method in detail**)  Click here for additional data file
Genes (68): ADCY5, ADGRF5, BPI, C5, CCL19, CD160, CD300LF, CD4, CD80, CLEC6A, CLEC7A, COL3A1, CSDE1, FOXP1, GATA2, GLP2R, GPATCH3, HLA-B, HLA-DOA, HLX, HMGB1, IFNA16, IFNE, IFNL1, IL10, IL12B, IL27RA, IL33R, IL40, IL6ST, ITM2A, KLRC1, LCP1, LDLR, LGALS1, LILRB2, LILRB4, LRCH1, MILR1, MTOR, NLRC3, NLRP10, NME1, NRARP, OTOP1, PADI2, PHPT1, PLA2G2F, PTH, PTPRC, PVRIG, RAMP3, RXFP1, SEMA4A, SERPINB9, SFRP1, SOX9, STAP1, SUSD4, TBC1D10C, TMEM176A, TNFSF13, TRAF6, TRIM27, VAMP2, VSIR, XCL1, ZBTB46

Column: DataSheet_1.docx-4-SASH3
Caption: node sample from a list of potential matched controls throughout the same period (2014–2019, **Supplementary Method in detail**)  Click here for additional data file
Genes (70): A2M, ADAM17, ADORA2B, ANGPT1, AP1G1, BMP5, CAD, CALCA, CALCB, CCL28, CCR2, CD19, CD200R1, CLDN18, CLEC4G, CLNK, CR1, CYSLTR1, DLL1, DRD1, ENTPD7, EXOSC6, EZR, F2RL1, FBXO38, FCGR2A, FGR, FOXJ1, GCG, GGT1, GIPR, GPER1, GPR150, HLA-DRA, HTRA1, IFNA4, IFNW1, IL18R1, IL4, ISG15, KIR2DL4, KLRK1, LTA, LY9, MC1R, METTL3, MSH2, NBN, NOD2, PCK1, PKN1, PLCL2, PTGDR, PYCARD, RNF125, RPS19, RPS6, RSAD2, SCTR, SLC15A4, SPINK5, STX7, TIGIT, TMEM178A, TNF, TSHB, UFD1, VAMP7, VIPR1, ZBTB1

Column: DataSheet_1.docx-4-CD3G
Caption: node sample from a list of potential matched controls throughout the same period (2014–2019, **Supplementary Method in detail**)  Click here for additional data file
Genes (70): ADCY3, ADCY6, ADRB2, APPL1, BATF, BMP4, CALCRL, CCL3, CD81, CD96, CREB1, CRHR2, CTLA4, DCST1, DENND1B, DPP4, DUSP1, ERBB2, FBN1, FSHB, FSHR, GATA3, GLMN, GLP1R, GNG2, GPAM, GPHA2, GPR176, GPR183, GREM1, HTR6, ID2, IFNA6, IFNA7, IL17D, IL27, IL6, IL7R, LAMP1, LILRB1, LILRB3, LRFN5, LRRC17, LTF, LYN, MAD2L2, MFNG, MICA, MLH1, MSH6, NFKBIZ, NLRP6, OAS1, PARP14, PAWR, PAXIP1, PDCD1LG2, PIK3R1, PLA2G2D, PRKAR1A, PTPRJ, RAMP1, RARA, RIN3, RIOK3, RUNX1, SKAP1, SYK, SYT11, VSIG4

Column: DataSheet_1.docx-4-RAB27A
Caption: node sample from a list of potential matched controls throughout the same period (2014–2019, **Supplementary Method in detail**)  Click here for additional data file
Genes (70): ADIPOQ, ADM2, ANXA1, ATM, AXL, BLK, C3, C4BPB, C5AR2, CBFB, CBLB, CD163, CD40, CD46, CD59, CD86, CEACAM1, CGA, CNR1, CUEDC2, CX3CL1, CX3CR1, EIF2AK4, FCGR1A, FCRL3, FZD5, GBP1, GPR39, HPX, HSPA9, IFNA14, IL1R1, IL6R, ILRUN, INSL3, ITFG2, JAK3, KMT5B, LGALS7, MC4R, MIF, MMP28, MR1, PCBP2, PGLYRP2, PLK2, PRKAR1B, PRKAR2A, PRKAR2B, PTGER2, PTH2R, RAMP2, SERPINB4, SH2D1A, SHH, SHLD1, SIRT2, SLAMF6, SMAD7, SPI1, STAT3, TARBP2, TARM1, TCTA, TGFB3, TLR3, TMEM98, TRIB1, ZC3H12A, ZC3H8

Column: DataSheet_1.docx-4-TNFRSF13B
Caption: node sample from a list of potential matched controls throughout the same period (2014–2019, **Supplementary Method in detail**)  Click here for additional data file
Genes (72): ADCYAP1R1, ADM, ADORA2A, AKT1, APOA2, AVP, AVPR2, BCL6, CARTPT, CCL21, CCR6, CD1B, CD28, CNR2, CYRIB, DOCK10, DPEP1, DTX1, DUSP3, EXOSC3, FCGR2B, FYN, GAL, GHRH, GPR83, HLA-E, HMOX1, HSPD1, IAPP, IFI16, IFNA1, IFNK, IL12A, IL18, IL1B, IL2, IL20RB, IL2RA, KLRD1, LAX1, LGALS3, LGALS9C, LYAR, MAPK14, MIA3, MICB, MME, MYB, MYC, NLRP3, NOTCH2, NPY5R, POMC, PRKCQ, PSMB4, PVR, RUNX3, SHLD3, SLAMF8, SLIT2, STAT2, STAT6, THOC1, TNFSF4, TP53, TREM2, UBASH3B, USP15, XBP1, YTHDF2, ZBTB7B, ZP3

Column: DataSheet_1.docx-4-CDH17
Caption: node sample from a list of potential matched controls throughout the same period (2014–2019, **Supplementary Method in detail**)  Click here for additional data file
Genes (69): ABL1, ADCY4, ADCY9, ADTRP, ARG1, C1QBP, CCL25, CD1E, CNOT6, CNOT7, CR2, CRHR1, CTNNB1, DHX58, ERCC1, FAM3A, FBXO7, FCER2, FURIN, GCSAM, GIP, GNRH1, GPNMB, GPR137, GPR15, GPR18, GPR27, GPR68, GPR84, HCK, HLA-DPB1, IL13RA2, IL4I1, IRF1, IRF8, KLRC2, LAG3, LHB, LIG4, LOXL3, MAFB, MALT1, MAP3K7, MC3R, MDK, MERTK, NKX2-3, NPLOC4, PSEN1, PTHLH, RIF1, SCRIB, SDC4, SELENOS, SHLD2, SLAMF1, SOCS1, SOX11, SUPT6H, TAPBPL, TGFB2, THBS1, TNFRSF14, TNFSF18, TP53BP1, TREX1, TWSG1, WASL, ZNF683

Column: DataSheet_1.docx-4-TBX21
Caption: node sample from a list of potential matched controls throughout the same period (2014–2019, **Supplementary Method in detail**)  Click here for additional data file
Genes (67): ADAR, ALOX15, APOD, ARG2, BANK1, BTN2A2, CD1D, CD200, CD22, CD40LG, CDK6, CEBPB, CLEC12B, CRK, CRTAM, DLG5, DRD4, FCGR3A, FER, FSTL3, GPBAR1, GPR20, GPR25, HLA-G, IFNA10, IFNA2, IFNA21, IL12RB1, IL23A, LGALS9B, LPXN, LRRC32, MAD1L1, MAPKBP1, MYH9, NCKAP1L, NFKBID, NLRX1, PELO, PIAS3, PLA2G4A, PPARG, PPM1B, PPP3CB, PRDX2, PRKDC, PTGER4, PTGIR, PTH2, PTPN2, RC3H2, RELB, RIPOR2, RORC, SAMSN1, SLC11A1, SOCS6, SRC, TAFA3, TGFB1, TKFC, TNFSF13B, TSHR, TSPAN32, TYRO3, VIPR2, YTHDF3
